Paper: PMC3311768
Source: Rummagene, which extracts columns of genes from supplementary tables. Genes are given as human symbols even where the study used another organism, and not in the table's order.

Column: v1.xml-Table_1-Gene
Genes (20): CCDC86, CD44, CDKAL1, DHCR24, DLK1, EPS15, HOXA11, HOXD10, IGF2, ILK, MEST, NNAT, PEG10, PEG3, PHLDA2, PLAGL1, SLC67A1, SNRPN, TP73, ZNF331
